Paper: PMC7320540
Gene lists read by software from the paper's tables and supplementary files (Rummagene). Names were converted to human gene symbols, whatever the organism studied; row order is not kept.

Column: 13039_2020_Article_491.nxml--Genes
Caption: Gene fusions were investigated by reverse transcription polymerase chain reaction (RTq-PCR) (Tables 1 and **2**)  Nucleotide sequence of RTq-PCR primersTCF3PBX1MLLAF4BCRABLETV6RUNX1SILTAL1
Genes (8): AFF1 BCR ETV6 KMT2A PBX1 RUNX1 TAL1 TCF3
